Source: Rummagene, which extracts columns of genes from supplementary tables. Genes are given as human symbols even where the study used another organism, and not in the table's order.

Genes (7): LGALS1 USP7 GAPDH PGK1 AOX1 CLC MFGE8
Column: fbioe-09-794742.nxml--Yeast_strain
Caption: protein expression and secretion by engineering the YSD directly are summarized in this review. **Table 1**  Strategies focused on key factors that affect the displayed protein productionS. cerevisiaeSED1TEF1PGK1GAPDH649-stalkGAL10GAL1Spi1 (regulated by stress) PGK1P. pastoris-AOX1

Paper: PMC8784408
